Source: Rummagene, which extracts columns of genes from supplementary tables. Genes are given as human symbols even where the study used another organism, and not in the table's order.

Genes (9): SGPL1 GLDC GAPDH CXCR4 GCSH DLD AMT SPHK1 SPHK2
Column: 12906_2021_Article_3299.nxml--Name
Caption: Bio-Rad (USA) and cDNA synthesis was performed using RevertAid First Strand cDNA Synthesis Kit (#K16**2**)  Overview and sequence of all used primer pairs for transcript amplification with RT-PCRβ-ActinGAPDHPAX3-FOXO1GLDCAMTGCSHDLDSGPL1SPHK1SPHK2EzrinCXCR4P-CadherinSyndecan-4Promininβ-Catenin

Paper: PMC8097906
